Paper: PMC9004082
Gene lists read by software from the paper's tables and supplementary files (Rummagene). Names were converted to human gene symbols, whatever the organism studied; row order is not kept.

Column: 13024_2022_532_MOESM4_ESM.xlsx-N-id
Caption: different genes/ 4 gRNA each and 1000 non-targeting controls at a low MOI (< 0.**3**)  Additional file 4
Genes (43): ACTL6A, ARCN1, ASH2L, ATP6V0B, ATP6V0C, ATP6V1A, ATP6V1G1, AURKB, BUB3, CCT7, CDC45, CDCA8, CNOT1, GINS4, HAUS8, MCM5, MCM7, NAPA, PRC1, PRIM1, PRPF19, PSMD14, RACGAP1, RPF2, RPL19, RPL23A, RPS3A, RPS6, SMU1, SNRNP35, SNRPD2, SNRPG, TRAPPC11, TRAPPC3, TRRAP, TUBGCP3, TUT1, USE1, UTP6, VCP, VPS51, VPS52, YKT6

Column: 13024_2022_532_MOESM4_ESM.xlsx-P-Gene_ID
Caption: different genes/ 4 gRNA each and 1000 non-targeting controls at a low MOI (< 0.**3**)  Additional file 4
Genes (154): ACTL6A, ADGRL2, AHSA1, ANP32B, ARCN1, ARPP19, ASH2L, ATP6V0B, ATP6V0C, ATP6V1A, ATP6V1G1, AURKB, BUB3, C11orf58, C1D, CAMKK2, CAP1, CARM1, CBX1, CCNI, CCT7, CDC45, CDCA8, CELF1, CIB1, CIB2, CNOT1, COL4A1, DBF4, DDX17, DNAJB4, EBP, ECI2, EHMT1, EHMT2, ERP29, FAM3C, FERMT2, GCN1, GINS4, GIPC1, HAUS8, HIBADH, HMGN4, HNRNPA0, HNRNPUL1, HPSE, HSPH1, IFI44, IFI44L, IVNS1ABP, KDELR1, KDELR2, KIF1C, KLHDC7A, LAMTOR5, LILRB4, LMAN2, LRRC41, LRTOMT, LYPLA1, MALT1, MAP3K2, MCM5, MCM7, MERTK, METAP2, MORC2, NAPA, NCOA2, NEK6, NPC2, OGA, OS9, PAPOLA, PDE10A, PDIA5, PDPN, PIAS3, PIM2, PLK2, POSTN, PPIH, PPP1R13L, PRC1, PRDX3, PRDX4, PRIM1, PRPF19, PRSS21, PRSS23, PSMD14, PTGES3, RAB35, RABAC1, RACGAP1, RBPMS, RPF2, RPL19, RPL23A, RPS3A, RPS6, RRAGA, SEC61B, SH2B2, SIVA1, SLC27A2, SLC27A5, SLC35A1, SMAD5, SMU1, SNRNP35, SNRPD2, SNRPG, SOFU1, SPAG5, SRSF10, STAMBP, STIP1, STK25, SUGT1, TAB1, TACC2, TACC3, TCERG1, TGOLN2, TIMM17A, TMED10, TMEM147, TNFSF13B, TOMM34, TRAPPC11, TRAPPC3, TRIM16, TRIM38, TRRAP, TUBGCP3, TUT1, TXNRD2, UBE2C, USE1, USP16, USP19, UTP6, VAT1, VAV3, VCP, VPS51, VPS52, YAP1, YIF1A, YKT6, ZNHIT1, ZNRD2
